Gene lists read by software from the paper's tables and supplementary files (Rummagene). Names were converted to human gene symbols, whatever the organism studied; row order is not kept.

Genes (9): AKT2 APC ARID2 BCL2L11 CDK12 ERBB2 RARA TOP2A TP53
Column: ott-13-4249.nxml--Gene
Caption: HER2 gene was amplified approximately 7 times, with an S310F mutant abundance of 90% (**Table 1**)  Mutations Revealed by NGS in the Primary Bladder Tumor and Pulmonary Metastatic LesionHER2TP53ARID2BIMCDK12RARATOP2AAPCAKT2

Paper: PMC7244354
